Paper: PMC7456151 (part 1 of 3)
Gene lists read by software from the paper's tables and supplementary files (Rummagene). Names were converted to human gene symbols, whatever the organism studied; row order is not kept.

Column: pnas.2004281117.sd04.xlsx-CBP-GN
Genes (40): ACSL4 ARMCX2 B2M CHID1 CNOT1 COL6A1 COL6A2 COL6A3 CPPED1 CRABP2 CTHRC1 CTNNB1 CTNND1 CYRIB DNAJA4 FCHO2 FN1 H6PD HMGA1 LOX LSM7 MRC2 MYO5C NUMA1 PLPP3 PMPCA PPP1CB PRXL2B PUM3 PYCR1 RAB4B RNF13 RNMT SEC23IP SET STAT6 STAU1 SUPT6H TGFBI TOM1L2

Column: pnas.2004281117.sd05.xlsx-6_day-Unnamed_0
Genes (1718): AAGAB AARS2 AASS ABCA13 ABCF1 ABCG1 ABHD2 ABRAXAS1 ABTB1 ACAD11 ACADS ACADSB ACADVL ACKR4 ACO1 ACSF2 ACSS2 ACTR1B ADA ADAM12 ADAM15 ADAM23 ADAM32 ADAMTS1 ADAMTS15 ADAMTS17 ADAMTS2 ADAMTS3 ADAMTS4 ADAMTS5 ADAMTS6 ADAMTS8 ADCY7 ADCYAP1R1 ADH1B ADM2 ADORA1 AEBP1 AFDN AFF2 AGK AGL AGO3 AGPAT3 AGPAT4 AGRN AHI1 AIDA AIF1L AJUBA AK3 AKAP11 AKAP19 AKAP9 AKR1B1 AKR1B10 AKT1 AKT3 ALDH1A1 ALDH1A2 ALDOC ALKBH5 ALMS1 ALPL ALS2 AMMECR1 AMPH ANGPT1 ANK1 ANKRD1 ANKRD13A ANKRD29 ANKRD50 ANKRD52 ANKRD65 ANLN ANP32B ANPEP ANXA5 AP1S1 AP2B1 APC APC2 APLP1 APOBEC3C APOD APOL6 APRT AQP1 AR ARF4 ARFIP2 ARHGAP11A ARHGAP27 ARHGAP33 ARHGAP6 ARHGEF2 ARL2 ARL6IP4 ARMCX4 ARPC5 ARRDC4 ARSB ARSK ASAP1 ASH1L ASNS ASPM ASPN ASTN1 ATAD5 ATE1 ATF2 ATF3 ATF5 ATG12 ATG2A ATG9A ATL3 ATM ATP11C ATP5MC2 ATP5ME ATP6V0D1 ATP6V1B2 ATP6V1D ATP6V1G1 ATP6V1G2 ATP8B1 ATXN1 ATXN3 AUP1 AVEN AVPI1 AXL B2M B3GALNT1 B3GALT6 B4GALNT1 B4GALT6 BACE2 BATF3 BAX BBC3 BBOF1 BBS10 BCAR3 BCAT2 BCL2A1 BCL2L1 BCL7B BDNF BEGAIN BGN BICC1 BICD1 BIRC6 BLCAP BLOC1S6 BLTP1 BLTP3A BMAL2 BMP2 BMPR2 BNC2 BOD1 BPNT2 BPTF BRAF BRCA1 BRCA2 BRI3 BRWD3 BSCL2 BTN3A1 BUB1 BUB1B C1orf115 C1orf198 C2orf68 C5 C5AR2 C5orf24 C6orf120 C8orf58 CA12 CA5B CAB39L CABIN1 CAD CALHM5 CALU CAMK2B CAND2 CANX CAPN10 CAPN5 CAPS CARF CARS2 CASP1 CAV1 CBR1 CBS CC2D2A CCBE1 CCDC186 CCDC43 CCDC51 CCDC74A CCDC8 CCDC88A CCL7 CCL8 CCN4 CCNB1 CCNB1IP1 CCNB2 CCND2 CCND3 CCNDBP1 CCSER2 CD248 CD302 CD55 CD74 CD82 CD9 CDC20 CDC42EP2 CDC50A CDCA8 CDCP1 CDH11 CDK1 CDK10 CDK14 CDK15 CDK2 CDKN1A CDKN1B CDKN1C CDKN2B CDR2L CDV3 CELF2 CEMIP2 CENPF CENPP CEP112 CEP290 CEP350 CEP55 CEP57 CEP95 CEP97 CERS2 CFAP54 CFL1 CGREF1 CH25H CHAC1 CHCHD3 CHD6 CHD9 CHEK1 CHFR CHKB CHMP2A CHMP3 CHPF2 CHRDL1 CHST12 CHST15 CHST3 CIAPIN1 CIITA CILK1 CIP2A CISD1 CITED2 CKAP2L CKAP4 CKB CLCA2 CLCN5 CLDN18 CLDND1 CLEC3B CLIC1 CLIP2 CLIP3 CLMP CLN3 CLN8 CLOCK CLSPN CLTA CLTB CLU CMYA5 CNBP CNGA3 CNIH3 CNOT6 CNTNAP1 CNTRL COG6 COL12A1 COL15A1 COL3A1 COL4A1 COL5A3 COL6A1 COL6A2 COL6A3 COL8A2 COL9A2 COLEC12 COMMD2 COMMD7 COMMD8 COMT COPG2 COPS7A CORO1C CORO2B COX15 COX6C COXFA4L2 CPA4 CPEB1 CPEB4 CPED1 CPNE7 CPSF4 CPT1A CPT1C CPXM1 CRABP2 CRISPLD1 CRISPLD2 CRYBG3 CRYM CSDE1 CSNK1A1 CSPG4 CTBS CTSA CTSD CTSK CTSZ CUL4B CUL7 CYB561D1 CYB5R4 CYP1B1 CYRIB CYSTM1 CYYR1 CZIB DACT3 DAGLB DAP DAPK1 DAPK2 DAZAP2 DBNDD2 DCAF8 DCAKD DCHS1 DCLK1 DCUN1D3 DDAH1 DDAH2 DDI2 DDIAS DDIT3 DDIT4 DDIT4L DDX6 DEPDC1 DES DGAT1 DGKE DGKH DHPS DHX40 DIAPH3 DIRAS3 DIXDC1 DKK1 DLGAP5 DMRTA1 DMXL2 DNAI4 DNAJB9 DNAJC10 DNAJC16 DNAJC3 DNM1 DNM1L DOCK10 DOK1 DOP1B DPH2 DPP4 DPP7 DPP9 DPY19L3 DPY19L4 DRAM1 DRAP1 DST DSTN DTL DTNB DTWD1 DTX3L DUSP22 DUSP4 DUSP5 DUSP6 DVL3 DYNC2H1 DYNLT1 DYNLT3 DYRK1B DYRK4 DZIP1 EBAG9 ECI1 EDC4 EDEM1 EDEM3 EDIL3 EFCAB14 EFHD2 EFNB1 EGR3 EHD1 EHD3 EHHADH EI24 EIF1 EIF1AD EIF1AX EIF2AK2 EIF2B5 EIF2S2 EIF4E2 EIF4EBP2 EIF5A2 EIF6 ELF4 ELK3 ELK4 ELMO1 ELN ELOVL4 ELOVL6 EMB EMILIN1 EML4 EMP1 ENG ENPP1 ENPP2 ENTPD7 EPG5 ERCC6L ERG ERLIN2 ERMP1 ERO1A ESCO2 ESM1 ESYT2 ETV1 EVA1A EVI2B EXOSC1 EXOSC5 EXOSC6 EXT1 EXTL2 EXTL3 FABP3 FADS1 FADS3 FAIM2 FAM107B FAM111B FAM120AOS FAM131B FAM135A FAM13A FAM174C FAM20A FAM20B FAM20C FAM234B FAM43A FAR2 FASN FAT1 FAT3 FAXDC2 FBLN5 FBRS FBXO10 FBXO30 FBXO33 FBXO41 FBXO8 FBXW4 FCHSD2 FDX1 FDXR FEM1B FER1L6 FERMT1 FEZ1 FGD6 FGF18 FGF2 FGF5 FGF7 FGL2 FHL1 FJX1 FKBP11 FKBP14 FKBP7 FKBP9 FLRT2 FNBP1L FNBP4 FNDC3A FNDC4 FOLR3 FOSL1 FOXM1 FRY FST FTH1 FTL FTSJ1 FUT8 FXYD6 FZD6 GAA GABARAPL2 GALC GALNT15 GALNT5 GAP43 GAS2L3 GCC2 GCLC GCLM GDE1 GDF11 GDF15 GFPT2 GFRA1 GFRA2 GFUS GGH GINM1 GINS1 GIPC1 GJB2 GK5 GLCE GLG1 GLTP GM2A GMCL1 GMPS GNB4 GNG2 GNL3L GNPDA1 GNS GOLGB1 GOT1 GPAT3 GPATCH11 GPATCH4 GPC1 GPER1 GPNMB GPR108 GPR155 GPR173 GPR180 GPRC5A GPRC5C GPX1 GPX3 GPX4 GRAMD1B GRB10 GRIN2D GRN GSTM2 GSTO1 GTF2A1 GTF2H3 GTF3C3 GTPBP2 GTSE1 GXYLT1 GYG2 H1-0 H1-2 H2AC6 H2AJ H2BC12 H3-3B H6PD HACD4 HADH HAGH HAS2 HAS3 HAX1 HDAC1 HDDC3 HECTD3 HEG1 HELLS HELZ HES1 HGF HHIPL1 HIC1 HIF1AN HIGD2A HIP1R HIPK1 HIPK3 HIVEP3 HLA-A HLA-B HLA-C HLA-F HLA-G HMCN1 HMMR HMOX2 HOOK3 HRK HS2ST1 HS3ST2 HSBP1L1 HSD17B10 HSD17B14 HSD17B8 HSP90B1 HSPA12A HSPA13 HSPA5 HSPA8 HSPB1 HVCN1 HYAL2 IARS1 ICA1L ID1 ID3 ID4 IER2 IFI16 IFIT3 IFNAR1 IFNGR1 IFRD2 IFT70A IFT80 IGF2BP2 IGF2R IGFBP7 IGIP IGSF3 IKBIP IL13RA2 IL1R1 IL20RB IL27RA IL6R IL7 ILK IMPACT INA INMT INO80D INPP5B INPP5F INPP5K INSC INSYN2B INTS11 INTS14 INTU IQGAP3 IQSEC1 IQSEC3 IRAG1 IRAK3 IREB2 IRS2 ISCA2 IST1 ITGA10 ITGA2 ITGA3 ITGA7 ITGA8 ITGB2 ITGB8 ITGBL1 ITIH5 ITPR3 ITPRIPL2 JAG1 JAKMIP2 JAM2 JAZF1 JDP2 JOSD2 KANK2 KATNB1 KAZN KCNC4 KCND1 KCNE3 KCNE4 KCNJ2 KCNJ6 KCNMA1 KCNN4 KCTD15 KCTD3 KDELR2 KDELR3 KDM4B KDSR KHNYN KIAA0232 KIAA0319L KIAA0586 KIAA1549L KIF11 KIF14 KIF15 KIF18B KIF23 KIF2C KIF3A KIFC1 KIFC2 KIT KITLG KLF15 KLF4 KLHDC3 KLHL24 KLHL3 KLHL42 KLHL5 KLHL9 KMT2A KMT2C KNL1 KNTC1 KRT19 KRTAP1-5 KXD1 L3MBTL3 LACC1 LAMA3 LAMA5 LAMC1 LAMTOR3 LAMTOR5 LATS1 LBR LCLAT1 LDAF1 LDOC1 LENG8 LGI2 LGR5 LHFPL2 LHFPL6 LIF LIFR LIMD2 LIMS1 LIN7A LIN7C LMAN1 LMBR1L LMLN LMNB2 LNPEP LONP1 LOXL1 LOXL3 LOXL4 LPAR4 LPGAT1 LPIN2 LPXN LRATD1 LRRC1 LRRC17 LRRC2 LRRC59 LRRC8A LRRK1 LRRTM2 LSM11 LSM14B LSM4 LSP1 LTBP2 LTN1 LURAP1L LXN LY6E LYPLA2 LYSMD3 LZTS1 M6PR MACF1 MAF1 MAFG MAGED1 MAGED2 MAN1A1 MAN2A2 MAN2B1 MAP1B MAP1LC3A MAP1LC3B MAP2K6 MAP3K20 MAP3K8 MAPKAP1 MAPRE1 MARCHF4 MARCKSL1 MARS1 MAU2 MAZ MBD5 MBLAC2 MBNL2 MBNL3 MBOAT2 MBP MC1R MCOLN1 MCTP2 MED13L MED6 MERTK MEST MFGE8 MFSD8 MGAT4B MGME1 MIA3 MICAL2 MICB MIGA1 MILR1 MKI67 MKRN1 MLH3 MLKL MLX MMD MME MMP24 MMP3 MMS22L MN1 MOAP1 MOB1B MOB3A MOCOS MPDU1 MPHOSPH9 MPRIP MR1 MRAP2 MRPL19 MRPL53 MRPL54 MRPS10 MRPS7 MRTFB MSRB3 MT1E MT2A MTFR1L MTHFD1L MTHFD2 MTSS1 MTUS2 MTX3 MUC1 MX2 MYCBP2 MYH10 MYH11 MYL12B MYO1D N4BP2 NABP2 NACAD NADK NADK2 NAGPA NAPRT NARF NAXE NBEAL1 NCAPG NCR3LG1 NDN NDUFA2 NDUFAF8 NDUFB9 NDUFC1 NECAP2 NECTIN2 NECTIN3 NEDD9 NEFH NEFM NEIL2 NEK10 NEK2 NEK4 NEK6 NETO2 NFASC NFAT5 NFATC4 NFIB NFIC NFXL1 NHLRC2 NHS NIBAN1 NID2 NIN NIPAL3 NIPBL NIPSNAP2 NKIRAS1 NKIRAS2 NKTR NLGN2 NLGN4X NLN NMRK1 NOLC1 NOP10 NPC2 NPTXR NQO1 NRAS NRCAM NREP NRP1 NRXN2 NSA2 NSUN3 NT5DC2 NTF3 NTN1 NTN4 NTRK2 NUAK1 NUCB2 NUCKS1 NUDC NUDT14 NUF2 NUPR1 NUSAP1 NYNRIN OAS2 OAZ2 OBSCN OCIAD2 ODC1 ODF2L OLFML1 OLFML2B OMA1 OMD OPRL1 OPTN ORAI2 OSBP2 OSBPL7 OSBPL8 OSGIN1 OSTM1 OTUB2 OTUD4 OXSR1 P2RX6 P2RY6 P3H3 P4HB PABPC1L PAICS PAK3 PAMR1 PANK2 PANK3 PANX2 PAPLN PAPPA2 PAPSS2 PAQR7 PARD3B PARP3 PATZ1 PBRM1 PCBP3 PCDH9 PCDHGA12 PCDHGB4 PCDHGC5 PCID2 PCK2 PCOLCE2 PCSK1 PDCD4 PDE3A PDE4B PDE4D PDE7B PDIA4 PDIA6 PDPN PDPR PDS5B PEA15 PEBP1 PEG3 PENK PEPD PERP PFDN2 PFKFB3 PFN1 PGAP1 PGAP6 PGLS PGM3 PHC3 PHGDH PHLDA3 PHLPP1 PIGS PIH1D1 PIK3C2A PIKFYVE PIP4K2C PITHD1 PITPNM2 PKIG PKN1 PLA2G12A PLA2G15 PLA2G4A PLAG1 PLAT PLAUR PLBD1 PLCB4 PLCD3 PLEKHA4 PLEKHB2 PLEKHO1 PLK1 PLK2 PLK4 PLOD1 PLP1 PLTP PLXNA4 PLXNB1 PLXNB3 PLXNC1 PLXND1 PMP22 PNMA8A PNRC2 PODN PODXL POFUT2 POFUT4 POGLUT3 POLD2 POLQ POLR2L POLR3D POM121 POPDC1 POU6F1 PPAT PPDPF PPFIA2 PPFIA4 PPFIBP1 PPIB PPIP5K1 PPL PPM1H PPP1CC PPP1R11 PPP1R12C PPP1R14B PPP1R15A PPP1R3C PPP1R7 PPP2CB PPP2R3A PPP3CA PPP4C PPP6R1 PPT1 PRAF2 PRC1 PRCC PRDM4 PRDM5 PRDX1 PRKCA PRKCD PRKDC PROCR PROSER2 PRPS1 PRRC1 PRRG1 PRSS35 PRTFDC1 PRUNE1 PRUNE2 PRXL2B PRXL2C PSAP PSAT1 PSD PSD3 PSD4 PSEN2 PSMA1 PSMB8 PTAR1 PTBP2 PTBP3 PTEN PTGS1 PTK2 PTMS PTP4A1 PTPN13 PUDP PURG PUS7 PWWP2A PYCR2 QARS1 QPRT RAB12 RAB27B RAB29 RAB32 RAB35 RAB5B RAB7A RAC2 RAI14 RAI2 RAP2A RAPH1 RARRES1 RARRES2 RASA1 RASSF1 RASSF2 RASSF4 RBL1 RBM27 RBP4 RBPJ RCC2 RCN3 REEP2 REL RET RETREG3 RFX8 RFXANK RGS3 RHOB RILPL1 RIMBP2 RIMKLB RIPOR3 RLIM RMND5B RNASEK RNF10 RNF13 RNF144A RNF145 RNF187 RNF19B RNF212 RNF220 RNF5 RNH1 RP2 RPAIN RPGRIP1L RPIA RPL10A RPL12 RPL13A RPL22 RPL26 RPL27A RPL36 RPL37 RPL37A RPL38 RPL39 RPLP0 RPLP1 RPLP2 RPRD2 RPS12 RPS16 RPS19 RPS20 RPS23 RPS24 RPS27A RPS28 RPS6 RPS6KA3 RPS6KB1 RPS6KB2 RPS9 RRAGB RRAGC RRAGD RRAS RRAS2 RRM2 RSAD1 RTKN2 RTL8B RTN3 RTN4 RTN4RL2 RUNX2 S100A4 SACS SALL2 SAMD4A SAMD9L SAMTOR SARDH SARS1 SART3 SAT1 SAT2 SCAMP4 SCAP SCN1A SCOC SCYL2 SDC1 SDC2 SDC4 SDCBP SEC11C SEC14L5 SEC16B SEC23A SEC24A SEC24B SEC31A SEH1L SEL1L3 SELENOH SELENOI SELENOW SELL SELPLG SEMA5A SENP7 SEPTIN11 SEPTIN6 SERGEF SERINC2 SERINC4 SERPINB6 SERPINB9 SERPINE1 SESN1 SESN2 SESTD1 SETBP1 SETD2 SETX SF3A3 SFRP1 SFRP2 SFRP4 SFXN5 SGCB SGK1 SGMS2 SGO2 SGPL1 SGTB SH2D5 SH3BP1 SH3BP5 SH3BP5L SH3GLB2 SHANK1 SHC2 SHISA2 SHMT2 SHROOM2 SIGMAR1 SIPA1L2 SIX1 SIX5 SKIL SKP2 SLC12A2 SLC14A1 SLC16A6 SLC16A7 SLC17A5 SLC17A9 SLC19A2 SLC1A1 SLC20A2 SLC22A15 SLC22A23 SLC25A12 SLC25A20 SLC25A26 SLC25A3 SLC25A39 SLC25A40 SLC2A1 SLC2A3 SLC2A5 SLC2A6 SLC30A6 SLC35D2 SLC35G2 SLC37A3 SLC38A12 SLC38A7 SLC3A2 SLC43A1 SLC43A2 SLC46A1 SLC46A3 SLC49A4 SLC4A7 SLC75A1 SLC7A14 SLC7A2 SLC7A5 SLCO3A1 SLFN11 SLFN5 SLMAP SMAD1 SMAD5 SMARCA1 SMARCA4 SMG1 SMIM20 SMOC1 SMS SMUG1 SMYD3 SNAP23 SNED1 SNF8 SNTB1 SNX21 SOBP SOCS1 SOCS4 SON SOS1 SOX9 SP3 SP4 SPAG5 SPAG7 SPARC SPAST SPCS3 SPECC1 SPEG SPNS1 SPOCD1 SPOCK1 SPPL3 SPRYD3 SPRYD4 SQOR SQSTM1 SRGAP3 SRGN SRM SRPRA SRPX SSC5D SSPN SSR1 SSU72 ST13 STAB1 STARD4 STAT5A STC1 STC2 STEAP1 STEAP2 STEAP4 STK3 STK38 STK40 STMN2 STMN3 STMP1 STOML1 STON1 STRADB STX1B STX2 STX3 STXBP1 STYX SUCLG2 SUN1 SURF1 SUSD2 SV2A SVIL SWT1 SYNE2 SYNJ1 SYNM SYNPO SYPL1 SYT11 SYT12 SYT7 SZRD1 TAC1 TAF11 TAF13 TALDO1 TANC2 TANGO6 TAOK1 TAP1 TARBP1 TARBP2 TASOR TASOR2 TBC1D16 TBC1D22B TBC1D9B TBX2 TCEA2 TCEAL7 TCEAL8 TEAD1 TEK TENM4 TENT5A TES TFDP2 TGFB1 TGM2 TGOLN2 THAP6 THBD THEM6 TIMM17B TIMP3 TIMP4 TK1 TLNRD1 TMA7 TMBIM6 TMED7 TMEM117 TMEM127 TMEM147 TMEM167A TMEM170A TMEM200A TMEM229B TMEM254 TMEM39A TMEM50A TMEM50B TMEM67 TMEM87B TMF1 TMOD2 TMSB4X TMT1B TMX2 TNC TNFAIP2 TNFRSF10B TNFRSF1B TNFRSF6B TNFSF9 TNRC6C TOMM20 TOMM40L TOMM7 TOP2A TOP2B TOR1AIP2 TOX TP53I11 TP53INP2 TPBG TPD52L2 TPK1 TPM1 TPM3 TPP1 TPR TPRA1 TRAFD1 TRAPPC3 TRDMT1 TRIAP1 TRIB3 TRIM46 TRIM52 TRIP11 TRIP13 TRIR TRNP1 TRO TSC22D3 TSC22D4 TSEN54 TSHZ2 TSHZ3 TSPAN13 TSPAN14 TSPAN31 TSPAN6 TSPAN8 TTC14 TTC3 TTC39B TTLL7 TTN TUBA4A TUBGCP3 TUFT1 TUSC2 TUSC3 TUT7 TXLNB TXN TXNDC15 TXNRD1 TXNRD2 UAP1L1 UBA52 UBAC2 UBASH3B UBE2D1 UBE2E3 UBE2Q1 UBE2QL1 UBE4B UBL3 UBN2 UBR5 UBXN1 UBXN2A UBXN7 UCHL1 UEVLD UFM1 UGGT1 ULBP1 ULK3 UNC5B UNG UQCR11 URB1 URM1 USE1 USF3 USO1 USP1 USP34 USP51 USP9Y UTRN VAT1 VAV2 VAV3 VCAM1 VCAN VEPH1 VIRMA VKORC1L1 VLDLR VPS13B VPS26A VPS26B VPS28 VPS41 VPS54 VSIG10 VSIR WASF1 WASF2 WASHC4 WBP1L WDR18 WDR36 WDR37 WDR45 WDR82 WFS1 WNT5A WSB2 WWP2 WWTR1 XIAP XKR8 XRN1 YARS1 YBX3 YEATS2 YEATS4 ZBED3 ZBTB20 ZBTB21 ZBTB38 ZBTB41 ZBTB7A ZDHHC12 ZDHHC20 ZDHHC21 ZDHHC7 ZEB2 ZFC3H1 ZFHX3 ZFYVE26 ZHX1 ZMAT2 ZMYM4 ZMYM6 ZNF106 ZNF219 ZNF22 ZNF221 ZNF292 ZNF318 ZNF33A ZNF33B ZNF365 ZNF385D ZNF391 ZNF480 ZNF518B ZNF580 ZNF605 ZNF644 ZNF664 ZNF770 ZNF791 ZNF813 ZNF843 ZNF853 ZYG11B

Column: pnas.2004281117.sd05.xlsx-6_day-SYMBOL
Genes (1710): AAGAB AARS2 AASS ABCA13 ABCF1 ABCG1 ABHD2 ABRAXAS1 ABTB1 ACAD11 ACADS ACADSB ACADVL ACKR4 ACO1 ACSF2 ACSS2 ACTR1B ADA ADAM12 ADAM15 ADAM23 ADAM32 ADAMTS1 ADAMTS15 ADAMTS17 ADAMTS2 ADAMTS3 ADAMTS4 ADAMTS5 ADAMTS6 ADAMTS8 ADCY7 ADCYAP1R1 ADH1B ADM2 ADORA1 AEBP1 AFDN AFF2 AGK AGL AGO3 AGPAT3 AGPAT4 AGRN AHI1 AIDA AIF1L AJUBA AK3 AKAP11 AKAP19 AKAP9 AKR1B1 AKR1B10 AKT1 AKT3 ALDH1A1 ALDH1A2 ALDOC ALKBH5 ALMS1 ALPL ALS2 AMMECR1 AMPH ANGPT1 ANK1 ANKRD1 ANKRD13A ANKRD29 ANKRD50 ANKRD52 ANKRD65 ANLN ANP32B ANPEP ANXA5 AP1S1 AP2B1 APC APC2 APLP1 APOBEC3C APOD APOL6 APRT AQP1 AR ARF4 ARFIP2 ARHGAP11A ARHGAP27 ARHGAP33 ARHGAP6 ARHGEF2 ARL2 ARL6IP4 ARMCX4 ARPC5 ARRDC4 ARSB ARSK ASAP1 ASH1L ASNS ASPM ASPN ASTN1 ATAD5 ATE1 ATF2 ATF3 ATF5 ATG12 ATG2A ATG9A ATL3 ATM ATP11C ATP5MC2 ATP5ME ATP6V0D1 ATP6V1B2 ATP6V1D ATP6V1G1 ATP6V1G2 ATP8B1 ATXN1 ATXN3 AUP1 AVEN AVPI1 AXL B2M B3GALNT1 B3GALT6 B4GALNT1 B4GALT6 BACE2 BATF3 BAX BBC3 BBOF1 BBS10 BCAR3 BCAT2 BCL2A1 BCL2L1 BCL7B BDNF BEGAIN BGN BICC1 BICD1 BIRC6 BLCAP BLOC1S6 BLTP1 BLTP3A BMAL2 BMP2 BMPR2 BNC2 BOD1 BPNT2 BPTF BRAF BRCA1 BRCA2 BRI3 BRWD3 BSCL2 BTN3A1 BUB1 BUB1B C1orf115 C1orf198 C2orf68 C5 C5AR2 C5orf24 C6orf120 C8orf58 CA12 CA5B CAB39L CABIN1 CAD CALHM5 CALU CAMK2B CAND2 CANX CAPN10 CAPN5 CAPS CARF CARS2 CASP1 CAV1 CBR1 CBS CC2D2A CCBE1 CCDC186 CCDC43 CCDC51 CCDC74A CCDC8 CCDC88A CCL7 CCL8 CCN4 CCNB1 CCNB1IP1 CCNB2 CCND2 CCND3 CCNDBP1 CCSER2 CD248 CD302 CD55 CD74 CD82 CD9 CDC20 CDC42EP2 CDC50A CDCA8 CDCP1 CDH11 CDK1 CDK10 CDK14 CDK15 CDK2 CDKN1A CDKN1B CDKN1C CDKN2B CDR2L CDV3 CELF2 CEMIP2 CENPF CENPP CEP112 CEP290 CEP350 CEP55 CEP57 CEP95 CEP97 CERS2 CFAP54 CFL1 CGREF1 CH25H CHAC1 CHCHD3 CHD6 CHD9 CHEK1 CHFR CHKB CHMP2A CHMP3 CHPF2 CHRDL1 CHST12 CHST15 CHST3 CIAPIN1 CIITA CILK1 CIP2A CISD1 CITED2 CKAP2L CKAP4 CKB CLCA2 CLCN5 CLDN18 CLDND1 CLEC3B CLIC1 CLIP2 CLIP3 CLMP CLN3 CLN8 CLOCK CLSPN CLTA CLTB CLU CMYA5 CNBP CNGA3 CNIH3 CNOT6 CNTNAP1 CNTRL COG6 COL12A1 COL15A1 COL3A1 COL4A1 COL5A3 COL6A1 COL6A2 COL6A3 COL8A2 COL9A2 COLEC12 COMMD2 COMMD7 COMMD8 COMT COPG2 COPS7A CORO1C CORO2B COX15 COX6C COXFA4L2 CPA4 CPEB1 CPEB4 CPED1 CPNE7 CPSF4 CPT1A CPT1C CPXM1 CRABP2 CRISPLD1 CRISPLD2 CRYBG3 CRYM CSDE1 CSNK1A1 CSPG4 CTBS CTSA CTSD CTSK CTSZ CUL4B CUL7 CYB561D1 CYB5R4 CYP1B1 CYRIB CYSTM1 CYYR1 CZIB DACT3 DAGLB DAP DAPK1 DAPK2 DAZAP2 DBNDD2 DCAF8 DCAKD DCHS1 DCLK1 DCUN1D3 DDAH1 DDAH2 DDI2 DDIAS DDIT3 DDIT4 DDIT4L DDX6 DEPDC1 DES DGAT1 DGKE DGKH DHPS DHX40 DIAPH3 DIRAS3 DIXDC1 DKK1 DLGAP5 DMRTA1 DMXL2 DNAI4 DNAJB9 DNAJC10 DNAJC16 DNAJC3 DNM1 DNM1L DOCK10 DOK1 DOP1B DPH2 DPP4 DPP7 DPP9 DPY19L3 DPY19L4 DRAM1 DRAP1 DST DSTN DTL DTNB DTWD1 DTX3L DUSP22 DUSP4 DUSP5 DUSP6 DVL3 DYNC2H1 DYNLT1 DYNLT3 DYRK1B DYRK4 DZIP1 EBAG9 ECI1 EDC4 EDEM1 EDEM3 EDIL3 EFCAB14 EFHD2 EFNB1 EGR3 EHD1 EHD3 EHHADH EI24 EIF1 EIF1AD EIF2AK2 EIF2B5 EIF2S2 EIF4E2 EIF4EBP2 EIF5A2 EIF6 ELF4 ELK3 ELK4 ELMO1 ELN ELOVL4 ELOVL6 EMB EMILIN1 EML4 EMP1 ENG ENPP1 ENPP2 ENTPD7 EPG5 ERCC6L ERG ERLIN2 ERMP1 ERO1A ESCO2 ESM1 ESYT2 ETV1 EVA1A EVI2B EXOSC1 EXOSC5 EXOSC6 EXT1 EXTL2 EXTL3 FABP3 FADS1 FADS3 FAIM2 FAM107B FAM111B FAM120AOS FAM131B FAM135A FAM13A FAM174C FAM20A FAM20B FAM20C FAM234B FAM43A FAR2 FASN FAT1 FAT3 FAXDC2 FBLN5 FBRS FBXO10 FBXO30 FBXO33 FBXO41 FBXO8 FBXW4 FCHSD2 FDX1 FDXR FEM1B FER1L6 FERMT1 FEZ1 FGD6 FGF18 FGF2 FGF5 FGF7 FGL2 FHL1 FJX1 FKBP11 FKBP14 FKBP7 FKBP9 FLRT2 FNBP1L FNBP4 FNDC3A FNDC4 FOLR3 FOSL1 FOXM1 FRY FST FTH1 FTL FTSJ1 FUT8 FXYD6 FZD6 GAA GABARAPL2 GALC GALNT15 GALNT5 GAP43 GAS2L3 GCC2 GCLC GCLM GDE1 GDF11 GDF15 GFPT2 GFRA1 GFRA2 GFUS GGH GINM1 GINS1 GIPC1 GJB2 GK5 GLCE GLG1 GLTP GM2A GMCL1 GMPS GNB4 GNG2 GNL3L GNPDA1 GNS GOLGB1 GOT1 GPAT3 GPATCH11 GPATCH4 GPC1 GPER1 GPNMB GPR108 GPR155 GPR173 GPR180 GPRC5A GPRC5C GPX1 GPX3 GPX4 GRAMD1B GRB10 GRIN2D GRN GSTM2 GSTO1 GTF2A1 GTF2H3 GTF3C3 GTPBP2 GTSE1 GXYLT1 GYG2 H1-0 H1-2 H2AC6 H2AJ H2BC12 H3-3B H6PD HACD4 HADH HAGH HAS2 HAS3 HAX1 HDAC1 HDDC3 HECTD3 HEG1 HELLS HELZ HES1 HGF HHIPL1 HIC1 HIF1AN HIGD2A HIP1R HIPK1 HIPK3 HIVEP3 HLA-A HLA-B HLA-C HLA-F HLA-G HMCN1 HMMR HMOX2 HOOK3 HRK HS2ST1 HS3ST2 HSBP1L1 HSD17B10 HSD17B14 HSD17B8 HSP90B1 HSPA12A HSPA13 HSPA5 HSPA8 HSPB1 HVCN1 HYAL2 IARS1 ICA1L ID1 ID3 ID4 IER2 IFI16 IFIT3 IFNAR1 IFNGR1 IFRD2 IFT70A IFT80 IGF2BP2 IGF2R IGFBP7 IGIP IGSF3 IKBIP IL13RA2 IL1R1 IL20RB IL27RA IL6R IL7 ILK IMPACT INA INMT INO80D INPP5B INPP5F INPP5K INSC INSYN2B INTS11 INTS14 INTU IQGAP3 IQSEC1 IQSEC3 IRAG1 IRAK3 IREB2 IRS2 ISCA2 IST1 ITGA10 ITGA2 ITGA3 ITGA7 ITGA8 ITGB2 ITGB8 ITGBL1 ITIH5 ITPR3 ITPRIPL2 JAG1 JAKMIP2 JAM2 JAZF1 JDP2 JOSD2 KANK2 KATNB1 KAZN KCNC4 KCND1 KCNE3 KCNE4 KCNJ2 KCNJ6 KCNMA1 KCNN4 KCTD15 KCTD3 KDELR2 KDELR3 KDM4B KDSR KHNYN KIAA0232 KIAA0319L KIAA0586 KIAA1549L KIF11 KIF14 KIF15 KIF18B KIF23 KIF2C KIF3A KIFC1 KIFC2 KIT KITLG KLF15 KLF4 KLHDC3 KLHL24 KLHL3 KLHL42 KLHL5 KLHL9 KMT2A KMT2C KNL1 KNTC1 KRT19 KRTAP1-5 KXD1 L3MBTL3 LACC1 LAMA3 LAMA5 LAMC1 LAMTOR3 LAMTOR5 LATS1 LBR LCLAT1 LDAF1 LDOC1 LENG8 LGI2 LGR5 LHFPL2 LHFPL6 LIF LIFR LIMD2 LIMS1 LIN7A LIN7C LMAN1 LMBR1L LMLN LMNB2 LNPEP LONP1 LOXL1 LOXL3 LOXL4 LPAR4 LPGAT1 LPIN2 LPXN LRATD1 LRRC1 LRRC17 LRRC2 LRRC59 LRRC8A LRRK1 LRRTM2 LSM11 LSM14B LSM4 LSP1 LTBP2 LTN1 LURAP1L LXN LY6E LYPLA2 LYSMD3 LZTS1 M6PR MAF1 MAFG MAGED1 MAGED2 MAN1A1 MAN2A2 MAN2B1 MAP1B MAP1LC3A MAP1LC3B MAP2K6 MAP3K20 MAP3K8 MAPKAP1 MAPRE1 MARCKSL1 MAU2 MAZ MBD5 MBLAC2 MBNL2 MBNL3 MBOAT2 MBP MC1R MCOLN1 MCTP2 MED13L MED6 MERTK MEST MFGE8 MFSD8 MGAT4B MGME1 MIA3 MICAL2 MICB MIGA1 MILR1 MKI67 MKRN1 MLH3 MLKL MLX MMD MME MMP24 MMP3 MMS22L MN1 MOAP1 MOB1B MOB3A MOCOS MPDU1 MPHOSPH9 MPRIP MR1 MRAP2 MRPL19 MRPL53 MRPL54 MRPS10 MRPS7 MRTFB MSRB3 MT1E MT2A MTFR1L MTHFD1L MTHFD2 MTSS1 MTUS2 MTX3 MUC1 MX2 MYCBP2 MYH10 MYH11 MYL12B MYO1D N4BP2 NABP2 NACAD NADK NADK2 NAGPA NAPRT NARF NAXE NBEAL1 NCAPG NCR3LG1 NDN NDUFA2 NDUFAF8 NDUFB9 NDUFC1 NECAP2 NECTIN2 NECTIN3 NEDD9 NEFH NEFM NEIL2 NEK10 NEK2 NEK4 NEK6 NETO2 NFASC NFAT5 NFATC4 NFIB NFIC NFXL1 NHLRC2 NHS NIBAN1 NID2 NIN NIPAL3 NIPBL NIPSNAP2 NKIRAS1 NKIRAS2 NKTR NLGN2 NLGN4X NLN NMRK1 NOLC1 NOP10 NOX5 NPC2 NPTXR NQO1 NRAS NRCAM NREP NRP1 NRXN2 NSA2 NSUN3 NT5DC2 NTF3 NTN1 NTN4 NTRK2 NUAK1 NUCB2 NUCKS1 NUDC NUDT14 NUF2 NUPR1 NUSAP1 NYNRIN OAS2 OAZ2 OBSCN OCIAD2 ODC1 ODF2L OLFML1 OLFML2B OMA1 OMD OPRL1 OPTN ORAI2 OSBP2 OSBPL7 OSBPL8 OSGIN1 OSTM1 OTUB2 OTUD4 OXSR1 P2RX6 P2RY6 P3H3 P4HB PABPC1L PAICS PAK3 PALM2AKAP2 PAMR1 PANK2 PANK3 PANX2 PAPLN PAPPA2 PAPSS2 PAQR7 PARD3B PARP3 PATZ1 PBRM1 PCBP3 PCDH9 PCDHGA12 PCDHGB4 PCDHGC5 PCID2 PCK2 PCOLCE2 PCSK1 PDCD4 PDE3A PDE4B PDE4D PDE7B PDIA4 PDIA6 PDPN PDPR PDS5B PEA15 PEBP1 PEG3 PENK PEPD PERP PFDN2 PFKFB3 PFN1 PGAP1 PGAP6 PGLS PGM3 PHC3 PHGDH PHLDA3 PHLPP1 PIGS PIH1D1 PIK3C2A PIKFYVE PIP4K2C PITHD1 PITPNM2 PKIG PKN1 PLA2G12A PLA2G15 PLA2G4A PLAG1 PLAT PLAUR PLBD1 PLCB4 PLCD3 PLEKHA4 PLEKHB2 PLEKHO1 PLK1 PLK2 PLK4 PLOD1 PLP1 PLTP PLXNA4 PLXNB1 PLXNB3 PLXNC1 PLXND1 PMP22 PNMA8A PNRC2 PODN PODXL POFUT2 POFUT4 POGLUT3 POLD2 POLQ POLR2L POLR3D POM121 POPDC1 POU6F1 PPAT PPDPF PPFIA2 PPFIA4 PPFIBP1 PPIB PPIP5K1 PPL PPM1H PPP1CC PPP1R11 PPP1R12C PPP1R14B PPP1R15A PPP1R3C PPP1R7 PPP2CB PPP2R3A PPP3CA PPP4C PPP6R1 PPT1 PRAF2 PRC1 PRCC PRDM4 PRDM5 PRDX1 PRKCA PRKCD PRKDC PROCR PROSER2 PRPS1 PRRC1 PRRG1 PRSS35 PRTFDC1 PRUNE1 PRUNE2 PRXL2B PRXL2C PSAP PSAT1 PSD PSD3 PSD4 PSEN2 PSMA1 PSMB8 PTAR1 PTBP2 PTBP3 PTEN PTGS1 PTK2 PTMS PTP4A1 PTPN13 PUDP PURG PUS7 PWWP2A PYCR2 RAB12 RAB27B RAB29 RAB32 RAB35 RAB5B RAB7A RAC2 RAI14 RAI2 RAP2A RAPH1 RARRES1 RARRES2 RASA1 RASSF1 RASSF2 RASSF4 RBL1 RBM27 RBP4 RBPJ RCC2 RCN3 REEP2 REL RET RETREG3 RFX8 RFXANK RGS3 RHOB RILPL1 RIMBP2 RIMKLB RIPOR3 RLIM RMND5B RNASEK RNF10 RNF13 RNF144A RNF145 RNF187 RNF19B RNF212 RNF220 RNF5 RNH1 RP2 RPAIN RPGRIP1L RPIA RPL10A RPL12 RPL13A RPL22 RPL26 RPL27A RPL36 RPL37 RPL37A RPL38 RPL39 RPLP0 RPLP1 RPLP2 RPRD2 RPS12 RPS16 RPS19 RPS20 RPS23 RPS24 RPS27A RPS28 RPS6 RPS6KA3 RPS6KB1 RPS6KB2 RPS9 RRAGB RRAGC RRAGD RRAS RRAS2 RRM2 RSAD1 RTKN2 RTL8B RTN3 RTN4 RTN4RL2 RUNX2 S100A4 SACS SALL2 SAMD4A SAMD9L SAMTOR SARDH SART3 SAT1 SAT2 SCAMP4 SCAP SCN1A SCOC SCYL2 SDC1 SDC2 SDC4 SDCBP SEC11C SEC14L5 SEC16B SEC23A SEC24A SEC24B SEC31A SEH1L SEL1L3 SELENOH SELENOI SELENOW SELL SELPLG SEMA5A SENP7 SERGEF SERINC2 SERINC4 SERPINB6 SERPINB9 SERPINE1 SESN1 SESN2 SESTD1 SETBP1 SETD2 SETX SF3A3 SFRP1 SFRP2 SFRP4 SFXN5 SGCB SGK1 SGMS2 SGO2 SGPL1 SGTB SH2D5 SH3BP1 SH3BP5 SH3BP5L SH3GLB2 SHANK1 SHC2 SHISA2 SHMT2 SHROOM2 SIGMAR1 SIPA1L2 SIX1 SIX5 SKIL SKP2 SLC12A2 SLC14A1 SLC16A6 SLC16A7 SLC17A5 SLC17A9 SLC19A2 SLC1A1 SLC20A2 SLC22A15 SLC22A23 SLC25A12 SLC25A20 SLC25A26 SLC25A3 SLC25A39 SLC25A40 SLC2A1 SLC2A3 SLC2A5 SLC2A6 SLC30A6 SLC35D2 SLC35G2 SLC37A3 SLC38A12 SLC38A7 SLC3A2 SLC43A1 SLC43A2 SLC46A1 SLC46A3 SLC49A4 SLC4A7 SLC75A1 SLC7A14 SLC7A2 SLC7A5 SLCO3A1 SLFN11 SLFN5 SLMAP SMAD1 SMAD5 SMARCA1 SMARCA4 SMG1 SMIM20 SMOC1 SMS SMUG1 SMYD3 SNAP23 SNED1 SNF8 SNTB1 SNX21 SOBP SOCS1 SOCS4 SON SOS1 SOX9 SP3 SP4 SPAG5 SPAG7 SPARC SPAST SPCS3 SPECC1 SPNS1 SPOCD1 SPOCK1 SPPL3 SPRYD3 SPRYD4 SQOR SQSTM1 SRGAP3 SRGN SRM SRPRA SRPX SSC5D SSPN SSR1 SSU72 ST13 STAB1 STARD4 STAT5A STC1 STC2 STEAP1 STEAP2 STEAP4 STK3 STK38 STK40 STMN2 STMN3 STMP1 STOML1 STON1 STRADB STX1B STX2 STX3 STXBP1 STYX SUCLG2 SUN1 SURF1 SUSD2 SV2A SVIL SWT1 SYNE2 SYNJ1 SYNM SYNPO SYPL1 SYT11 SYT12 SYT7 SZRD1 TAC1 TAF11 TAF13 TALDO1 TANC2 TANGO6 TAOK1 TAP1 TARBP1 TARBP2 TASOR TASOR2 TBC1D16 TBC1D22B TBC1D9B TBX2 TCEA2 TCEAL7 TCEAL8 TEAD1 TEK TENM4 TENT5A TES TFDP2 TGFB1 TGM2 TGOLN2 THAP6 THBD THEM6 TIMM17B TIMP3 TIMP4 TK1 TLNRD1 TMA7 TMBIM6 TMED7 TMEM117 TMEM127 TMEM147 TMEM167A TMEM170A TMEM200A TMEM229B TMEM254 TMEM39A TMEM50A TMEM50B TMEM67 TMEM87B TMF1 TMOD2 TMSB4X TMT1B TMX2 TNC TNFAIP2 TNFRSF10B TNFRSF1B TNFRSF6B TNFSF9 TNRC6C TOMM20 TOMM40L TOMM7 TOP2A TOP2B TOR1AIP2 TOX TP53I11 TP53INP2 TPBG TPD52L2 TPK1 TPM1 TPM3 TPP1 TPR TPRA1 TRAFD1 TRAPPC3 TRDMT1 TRIAP1 TRIB3 TRIM46 TRIM52 TRIP11 TRIP13 TRIR TRNP1 TRO TSC22D3 TSC22D4 TSEN54 TSHZ2 TSHZ3 TSPAN13 TSPAN14 TSPAN31 TSPAN6 TSPAN8 TTC14 TTC3 TTC39B TTLL7 TTN TUBA4A TUBGCP3 TUFT1 TUSC2 TUSC3 TUT7 TXLNB TXN TXNDC15 TXNRD1 TXNRD2 UAP1L1 UBA52 UBAC2 UBASH3B UBE2D1 UBE2E3 UBE2Q1 UBE2QL1 UBE4B UBL3 UBN2 UBR5 UBXN1 UBXN2A UBXN7 UCHL1 UEVLD UFM1 UGGT1 ULBP1 ULK3 UNC5B UNG UQCR11 URB1 URM1 USE1 USF3 USO1 USP1 USP34 USP51 USP9Y UTRN VAT1 VAV2 VAV3 VCAM1 VCAN VEPH1 VIRMA VKORC1L1 VLDLR VPS13B VPS26A VPS26B VPS28 VPS41 VPS54 VSIG10 VSIR WASF1 WASF2 WASHC4 WBP1L WDR18 WDR36 WDR37 WDR45 WDR82 WFS1 WNT5A WSB2 WWP2 WWTR1 XIAP XKR8 XRN1 YARS1 YBX3 YEATS2 YEATS4 ZBED3 ZBTB20 ZBTB21 ZBTB38 ZBTB41 ZBTB7A ZDHHC12 ZDHHC20 ZDHHC21 ZDHHC7 ZEB2 ZFC3H1 ZFHX3 ZFYVE26 ZHX1 ZMAT2 ZMYM4 ZMYM6 ZNF106 ZNF219 ZNF22 ZNF221 ZNF292 ZNF318 ZNF33A ZNF33B ZNF365 ZNF385D ZNF391 ZNF480 ZNF518B ZNF580 ZNF605 ZNF644 ZNF664 ZNF770 ZNF791 ZNF813 ZNF843 ZNF853 ZYG11B

Column: pnas.2004281117.sd05.xlsx-Log2FC_1_6_day-Unnamed_0
Genes (128): ABCA13 ABCG1 ADAMTS17 ADAMTS8 ADCYAP1R1 ADH1B AIF1L ANKRD1 ASPM ASTN1 ATAD5 ATP6V1D ATP6V1G2 BATF3 BCL2A1 BRCA1 BRCA2 BUB1B C1orf115 C5AR2 CAMK2B CCL7 CCL8 CELF2 CFAP54 CIITA CLDN18 CNGA3 COL15A1 COL6A1 COL6A2 COL6A3 CPA4 CPXM1 CRYM CYYR1 DCHS1 DDIAS DEPDC1 DES DMRTA1 DMXL2 ENPP1 FAIM2 FAM131B FGF18 GAP43 GPAT3 GPRC5C H2BC12 HADH HAS2 HMMR HRK HS3ST2 HSD17B8 HSPA12A IL1R1 INA INMT IQSEC3 JAKMIP2 JDP2 KCND1 KIF14 KNL1 LGI2 LGR5 LPAR4 LRRTM2 LTBP2 LZTS1 MARCHF4 MCTP2 MERTK MILR1 MKI67 MTUS2 NBEAL1 NEFH NEK10 NEK2 NRXN2 NTF3 NTN4 P2RY6 PAK3 PAPPA2 PEG3 PLP1 PLXNC1 PODXL POLQ PPM1H PPP1R3C PRSS35 PRXL2B PSD PURG RARRES1 RASSF2 RIMBP2 RRAGD RTKN2 SARDH SCN1A SDC1 SEC14L5 SEL1L3 SELL SH2D5 SH3BP1 SHISA2 SHROOM2 SLC16A6 SLC17A9 SRGN STC1 STX1B SYNE2 SYT12 TAC1 TGM2 TNFRSF6B TRIM46 UBE2QL1 ZNF843 ZNF853

Column: pnas.2004281117.sd05.xlsx-Log2FC_1_6_day-SYMBOL
Genes (129): ABCA13 ABCG1 ADAMTS17 ADAMTS8 ADCYAP1R1 ADH1B AIF1L ANKRD1 ASPM ASTN1 ATAD5 ATP6V1D ATP6V1G2 BATF3 BCL2A1 BRCA1 BRCA2 BUB1B C1orf115 C5AR2 CAMK2B CCL7 CCL8 CELF2 CFAP54 CIITA CLDN18 CNGA3 COL15A1 COL6A1 COL6A2 COL6A3 CPA4 CPXM1 CRYM CYYR1 DCHS1 DDIAS DEPDC1 DES DMRTA1 DMXL2 ENPP1 FAIM2 FAM131B FGF18 GAP43 GPAT3 GPRC5C H2BC12 HADH HAS2 HMMR HRK HS3ST2 HSD17B8 HSPA12A IL1R1 INA INMT IQSEC3 JAKMIP2 JDP2 KCND1 KIF14 KNL1 LGI2 LGR5 LPAR4 LRRTM2 LTBP2 LZTS1 MCTP2 MERTK MILR1 MKI67 MTUS2 NBEAL1 NEFH NEK10 NEK2 NOX5 NRXN2 NTF3 NTN4 P2RY6 PAK3 PALM2AKAP2 PAPPA2 PEG3 PLP1 PLXNC1 PODXL POLQ PPM1H PPP1R3C PRSS35 PRXL2B PSD PURG RARRES1 RASSF2 RIMBP2 RRAGD RTKN2 SARDH SCN1A SDC1 SEC14L5 SEL1L3 SELL SH2D5 SH3BP1 SHISA2 SHROOM2 SLC16A6 SLC17A9 SRGN STC1 STX1B SYNE2 SYT12 TAC1 TGM2 TNFRSF6B TRIM46 UBE2QL1 ZNF843 ZNF853
